Paper: PMC5629247
Gene lists read by software from the paper's tables and supplementary files (Rummagene). Names were converted to human gene symbols, whatever the organism studied; row order is not kept.

Column: 41598_2017_Article_11880.nxml--Unnamed_0
Caption: CK18/CM-Dil co-positive cells, as well as CK19/CM-Dil co-positive cells surrounding the portal tract (Table **2**)  Immunofluorescence Analysis of hMSG-EpiPCs Transplantation in vivoAFPALBCK18CK19CYP3A4
Genes (12): ALB, ALCAM, CD44, FUT4, ITGA6, ITGB1, KIT, NANOG, POU5F1, SOX2, THY1, VCAM1
